Paper: PMC11637857
Source: Rummagene, which extracts columns of genes from supplementary tables. Genes are given as human symbols even where the study used another organism, and not in the table's order.

Column: fphar-15-1446707.nxml-TABLE_5-Gene
Genes (6): CDK2, CYP2E1, GSK3B, MAPK1, MAPK3, VCAM1

Column: fphar-15-1446707.nxml-TABLE_6-Gene_Symbol
Genes (5): BIRC5, CDKN1A, MAPK1, MAPK3, RAF1
